Paper: PMC5454889
Gene lists read by software from the paper's tables and supplementary files (Rummagene). Names were converted to human gene symbols, whatever the organism studied; row order is not kept.

Column: ijms-18-00976.nxml--Antigen_Primary_Antibodies
Caption: monoclonal mouse IgG2a antibody (1:2000) and target antibody in blocking buffer at 4 °C (**Table 5**)  Antibodies used in indirect immunofluorescence (IF) and Western blotting (WB). Sources: 1 Acris Antibodies GmbH, Herford, Germany; 2 antibodies online, Aachen, Germany; 3 Santa Cruz Biotechnology Inc., Santa Cruz, CA, USA; 4 Proteintech Group Inc., Manchester, UK; 5 Histo-line Laboratories, Milan, Italy; 6 Abcam Inc., Cambridge, MA, USA; 7 QED Bioscience Inc., San Diego, CA, USA; 8 Novus Biologicals Europe, Abingdon, UK; 9 Sigma-Aldrich Chemie GmbH, Steinheim, Germany; 10 LI-COR Biosciences GmbH, Bad Homburg, Germany; Rb (rabbit); Ms (mouse); polyclonal (poly); monoclonal (mono)KLK3CMA1CTSGMMP3MMP7MMP14ACPP-V1TIMP1TIMP2β ActinGAPDHalpha-smooth muscle actingoat-anti Ms IRDye® 680RDgoat-anti Rb IRDye® 680RD
Genes (9): TIMP2, KLK3, MMP7, CMA1, MMP3, CTSG, TIMP1, GAPDH, MMP14
